Source: Rummagene, which extracts columns of genes from supplementary tables. Genes are given as human symbols even where the study used another organism, and not in the table's order.

Genes (374): GSS, CPNE7, TBC1D10C, GALNT18, ATP2B3, CAMKK2, PLEKHA2, AKAP10, LYPD5, NACC1, ZNF575, SUMO3, BPNT2, EIF4G2, VPS33A, ARID3C, TMEM25, ANKLE2, MAP2K5, ZNF546, SEH1L, KL, JMJD6, PLEKHA1, CNMD, BCL2L10, FAM120A, FTO, RBBP9, DACT1, TMEM70, ASTN2, HIPK4, ACTR5, DDX28, RRP12, ADRA2A, C10orf95, PRDM10, TIGAR, LRRC36, ZNF623, PLK5, CLUL1, LEO1, YARS2, TFE3, MYO15A, ZBTB25, SAMD10, KLHL1, CACNB2, NCBP1, GALNT9, ATP6V0D1, SULT1A1, LONP1, TTC8, SAMD12, GRIN1, RASGRP2, ASAP1, DIPK1B, SYNGR4, LRP3, WNT10B, MKRN1, SFTPA2, ERCC6L2, KCNH3, KAZALD1, TSLIG3B, ATP9A, WNK2, UNC13B, RFK, ICAM5, TAB3, TMEM132D, AKAP1, XPOT, RDH13, PTGR3, ENTPD6, EIF3L, COG1, SPRY3, FAM219B, MMP24, TRIB3, GNG13, MCU, TMEM74, TMEM132A, KRAS, DYRK1A, ZNF233, SHFL, WDHD1, KIF3B, CKAP2, PKMYT1, ASMTL, USP22, ZNF324, NAT2, PUS1, TESK1, GRIN2B, FAM168A, CFAP410, PSPN, ZNF585A, PTGIS, SOHLH2, CHRM4, WDR5, ARC, NLE1, VRK1, PARP11, PHF20, ZNF324B, RAB6A, NELL2, MINK1, PNMA8C, BBS4, STRC, PSMD12, BOLA2, TOMM34, SPRYD3, B4GALT6, XIAP, TNPO2, GATD1, CCDC120, ZC3H7A, EEF1A2, XKR4, NR4A3, LINGO1, EIF4ENIF1, PPRC1, SH3KBP1, RND1, HEXIM2, CEP170B, CASKIN1, ESYT1, FOXJ2, WDR76, GLYR1, OBI1, NUDT10, APBA2, C11orf87, IDH3A, RAB15, AP3B2, FBXL14, ASB8, TOM1L2, FBXL15, YEATS4, ZMYND11, GFOD2, CUX2, AR, SFRP5, PTMS, SYT15B, CDK5R1, CACNA1G, TMEM191B, DIAPH2, PDXK, RIMS4, TNK1, FANCA, ARF3, INHBC, TRPC5, NF2, RCOR2, FXYD2, CAMSAP3, SMIM10L2A, NDEL1, GNPTAB, ADAM12, SLC2A3, MAP1S, AMDHD1, LASP1, ANO5, DOC2A, C11orf58, CERS3, EGR2, TRIM3, RBM23, ASB6, DNAJC5, SHISA9, PALM, ANO1, PGAP6, LBHD1, UBOX5, ENOX1, SLC35C1, MASTL, KIAA0513, GID8, MCOLN1, GDI1, SLC39A14, CPT1C, ACOT8, ME3, STOML1, GNAL, EIF3A, DPP3, TM6SF1, ERCC6, GSPT2, NDUFAF5, TTC9, PACSIN2, TRAF3, DNM1L, UCHL3, TSPAN18, C16orf95, RAB26, PHYHIPL, PGP, PKD1, FBXW9, DEAF1, TBKBP1, FAM135B, CBLN4, NOS1, GEMIN7, ZNF287, VPS37A, TMEM186, PARP6, TMEM132E, PNMA6A, SHC2, ELK3, DNASE1L1, TBC1D24, EPS15L1, BEGAIN, LARGE1, ZNF317, ATP1A3, TIMM29, CDH8, RAB2B, GLTPD2, GBF1, ANAPC7, ZNF582, SEZ6L2, CTXN1, NLK, PYDC1, CSNK2A2, NECAB2, ZDHHC21, PDZD8, NECAB3, CRIP2, ADARB1, ANKRD27, DUSP14, KCNJ4, PSMD7, AKAP11, PJA1, TMEM121B, SLC37A1, LILRB5, RNMT, NPIPA7, INSM1, N4BP1, GLT8D2, ASPHD2, ZSWIM3, PFKP, ST8SIA2, ZNF263, ATP6V0A1, PPHLN1, CNNM1, POLR3E, SUGT1, NYNRIN, SACK1H, SLC32A1, LSM14B, STAC2, WASHC2C, RPUSD2, HDAC5, RABGGTA, ST7, SBNO1, PSD, MED6, MLLT1, ZNF653, DMXL2, ANKRD26, KREMEN1, PGK1, PCBP3, FDX2, CAPN5, KCNK15, INPP5F, RAB12, UBE2L5, RNASEH2B, TBC1D31, CABIN1, IPO5, ZNF215, TENM4, GSR, RAB35, RTN4R, BSCL2, RCVRN, RANGAP1, SLC7A1, CHAMP1, TXNRD1, PRDM12, ACRV1, B3GALT5, ZFP91, PDE4C, ADAMTSL2, CDKN3, EBP, SHD, PSMD11, TMLHE, GIT1, GNS, APP, DDX25, TRIM37, ACSL4, KCNH4, KCNT1, TSNARE1, KLHL22, TIRAP, ATP6AP2, SLC25A41, KCNN4, FAAP24, DENR, PLEKHD1
Column: elife-70779-fig8-data2.xlsx-Raw_enrichment_results-Unnamed_178
Caption: of the adjusted p-value of each term. See also Figure 8—source data 1 and **Figure 8—source data 2**  Enrichment results of the genes in the consensus module (colored ‘turquoise’)

Genes (376): MAL2, MMP24, AMBRA1, TRIM69, HDX, CLEC4G, PEX26, TBC1D25, C17orf107, GDI1, VAPA, CNMD, NOS2, WNT10B, ADAMTS5, ESRP2, COL5A1, SS18L1, NDFIP2, KCTD13, TOMM40, LBHD2, AGAP4, JOSD1, PITRM1, SRXN1, SPINT2, RPP25, PIP4P1, NOP9, MAST1, MTMR4, NLGN2, CASKIN1, ZNF830, CRY2, TMEM191C, FANCF, OGDHL, TIGD7, PRDM15, PKP2, SLC9A7, YWHAB, TNPO2, ZNF843, FBXL15, CLDN6, REX1BD, HROB, SLX9, NPIPB12, ARMCX2, SLC16A8, MAPK8, C10orf95, MAGIX, GPR176, SORD, LYPD5, DCLRE1A, ARIH1, MISP, GATC, PSMC1, PPP1R3F, FKBP11, RUSF1, IER2, PSD, LYSMD2, TACC2, CFAP61, GNS, RAE1, RPUSD4, GATD3, JPT1, CCNA1, DGCR6, HCN4, MRLN, STK24, GLCE, GP6, MED26, BTBD6, HSPH1, IGFBP6, CACUL1, TBC1D3L, FMNL1, G6PD, IGF1, GPHN, PRMT5, ADNP, LPIN2, CRB3, RUSC2, RTL1, SCN4B, ZNF707, MLLT1, CCDC184, VTI1A, USP22, MINK1, DNAJC5, DCX, NEUROD2, GALR1, GAS7, GSPT1, ZNF559-ZNF177, ARSL, TDRD12, UNC119, CA9, SLC35E1, PMM2, PARP2, TOX4, FAM163B, MMP17, RASD2, DENR, PLPPR3, ARSG, ADCK2, P4HA3, GRINA, ABCB9, DIP2C, YARS2, PNCK, UQCC1, RIMS4, DCAF12L2, FIBCD1, TCF25, FSD1, ISLR2, PGP, NPIPA7, CCAR2, KCNK9, PJA1, SGSM1, MLX, TOR1A, NCR3LG1, ZSCAN2, FAM24B, NRBF2, ZP1, BRAP, SLC68A1, SMARCA4, GPRIN2, RNF208, CTSA, MAP1LC3A, AIRE, CDK5R1, POLE, PAK1, SLC37A1, RASL10A, ELAVL1, ADAM9, ZNF367, CRABP1, IDH3A, ZNF570, ZNF169, GALNT18, RNPS1, GRK5, PRR14L, NANS, TCEA2, KDM2B, KCNA5, PLXDC1, RNF215, PRPF40B, RAB18, DAAM1, MPHOSPH8, ECD, TEDC1, KATNAL1, SMIM17, EPB41L1, EXOSC1, ADAT1, MFSD11, PIP4K2C, ZNF780B, RAB6A, STMN3, RNMT, NBEA, GNB5, PTCHD1, ZNF574, HOMER2, MAGED4B, CRTAC1, DNMT3B, CD6, MAPK6, MAPK3, OLFM4, PRICKLE1, CCDC144A, GID4, SYT5, SLC38A8, GPATCH1, SP6, FBXO34, AKAP5, ZNF74, GAREM1, CA10, GDE1, DLG3, DDN, HCN2, DESI1, MACROD2, H4C16, ENTREP2, TRIM32, PPTC7, ELK3, MN1, SMG8, OTUB1, TENM1, KCNJ12, SDR16C5, SPTBN4, YEATS4, GOT1, TTC39B, CACNA1C, GCNT1, TM2D3, SERP2, ZFP92, MTMR7, GNG3, STX17, RNF34, NOLC1, ZNF441, LANCL3, ARHGAP20, TIGAR, KLHDC4, WDR44, SNAPC2, BEAN1, CEND1, GPI, TRPM2, KIRREL3, SUGT1, ZCCHC3, KLF16, PITPNM1, CBLN1, GNAO1, KCNQ3, CORO6, NDRG4, SHANK2, LRRN4CL, RASL10B, TTLL1, PALM3, JPH1, ARCN1, DDX55, MAP3K9, CDK17, XRCC1, DACH1, GSE1, EID3, ZDHHC24, RIC3, PCBP3, AP2A1, VSTM5, MED6, TMEM132E, ATP6V0D1, BTRC, FAM120A, PPP1R16B, INSYN2A, PRDM11, ALKBH5, KCNMB4, ATP6V0C, FASTKD5, USP47, TBC1D30, RHBDL1, ADGRB1, MLST8, NUDT11, DACT3, LOC102724200, SLC9A6, PDE4A, ARFIP2, HYLS1, NUDCD1, SYS1, FOXJ2, PSCA, WDR88, KLHL42, EPS8L2, PYGB, TMEM65, KCNJ14, APLP2, CACNA1H, P3H3, RNF41, KCNN1, ZNF222, PKNOX1, GCH1, RETREG3, SFTPD, LCN15, WARS1, LSM8, UBXN8, PCNT, FANCA, SKIDA1, NKPD1, CDR2, PARN, RAB3D, NAPB, KSR2, LMO7, RAD51, GALT, TMEM186, ESCO1, TMEM106C, ZFP64, NECAP1, FDX2, ANKRD42, MAZ, FAM110B, FAM174B, PPP2R5B, ZNF324, SLC25A41, NOVA1, CARMIL2, THAP11, CAMSAP1, PSD3
Column: elife-70779-fig8-data2.xlsx-Raw_enrichment_results-Unnamed_179
Caption: of the adjusted p-value of each term. See also Figure 8—source data 1 and **Figure 8—source data 2**  Enrichment results of the genes in the consensus module (colored ‘turquoise’)

Genes (379): DOC2A, TMEM97, KREMEN1, DDX6, BLOC1S3, KIF21A, SMARCA1, PGAM5, MYO5A, GRB2, PRR36, TRIB3, ZNF69, SYT15, CNNM1, COCH, SIPA1L3, RAB3A, DCLK1, CABLES2, USP20, FBXL15, CAMTA2, MAGED1, H2AJ, TPX2, RTBDN, AP2A2, FKBP4, GATD1, C17orf107, AKR1E2, KDM2B, MYG1, SCAMP5, GPRASP1, HCCS, GLCE, VWCE, GFOD2, BSCL2, LRP3, KIF23, SLC25A41, ASIC2, FBXL16, MCAT, ENTPD6, TESK1, MC1R, MAZ, ZNF835, COG1, UBXN2B, SPRYD4, CCT8, MGAT5B, MEAK7, AP1B1, CDKN2D, NALF2, CFAP410, PDCD2L, PARG, ARHGDIG, UBXN6, MROH1, ARHGEF25, LARP4B, SCO1, RETREG3, C16orf95, GPI, TMEFF1, TMOD2, LRRTM3, CDH24, AQP11, NOPCHAP1, ADAMTS8, ELAC2, WFDC2, SYP, SCRT2, WNT10B, RACGAP1, DNAJC9, KCNG2, CUX2, SLC68A1, ARC, DLGAP4, FXR2, ZBTB45, GDPD1, EPB41L3, TRPM2, EIF2S1, RBM23, MAPK8IP1, SIK2, SNAPC3, IL17RA, HSP90AA1, ZNF223, SREBF2, DYNLT3, U2AF1, RASGRF1, LOC102724200, RNF139, GAL, DDX25, TK1, TMEM38A, SBNO1, PGBDF, TIMM10B, TBC1D30, NT5DC3, RABL6, FERRY3, FLRT1, POLR3F, ZNF559-ZNF177, ZNF169, ZNF335, DLG2, GPATCH1, B3GLCT, TG, NOS2, ZNF222, ULK1, SVIP, PCDH8, POLRMT, SACK1H, CORO2A, NUDT10, EIF5, SPTB, CHUK, NOMO1, GNAO1, BRSK1, ZNF689, PCSK1N, FGF8, AMFR, KCNG1, FLCN, GDAP1, ZNF267, GBA2, IKBKG, PGM2L1, DEDD2, DKK3, TM9SF2, NPTN, NF1, CMTM1, CRIP2, ZCCHC12, ELOVL3, RBFOX2, WDR44, COL2A1, LY6K, NELL2, ZNF213, ZNF426, HAPSTR1, PLPPR3, SLITRK1, ESCO1, RGS6, ALKBH5, LDOC1, MZT1, ABCB9, JKAMP, PLPPR2, KRABD5, SMARCA4, ATRNL1, RFC5, SRPRA, HABP4, TMEM250, CSMD3, ZMAT4, PDE4A, DNAL4, PRPF19, CTSF, CCDC91, SORD, PANX1, ASPDH, CSNK2A3, MAP3K14, SLX9, CHRNA5, BRAF, CLPTM1, C10orf95, TUBB4A, GPRIN2, PLPP7, RNPS1, HLF, CCN3, EIF2S3, DDN, ARMH4, NAPG, PMM2, KLHL1, ZNF711, INPP5F, PCNT, ERCC6L2, TRIM37, GNAS, TMUB2, GGT7, RAB3D, KLF5, DCAF12L2, PRKACA, ANKRD52, TTC9C, EIF2AK4, CCDC6, DGCR2, EDC4, NIPA2, ZMYM3, BBS4, RAD23A, CHRM5, INSM1, DUOX2, TUBG1, RPS6KA5, KISS1R, LPL, SKA3, EBF3, CYSRT1, ASXL3, SACK1G, HS3ST2, ANXA11, KCNJ12, KANSL2, BIN3, UQCC1, PDGFRL, SEZ6L2, C10orf88, LMO1, PIP4P1, THUMPD1, CDCA5, WDHD1, CDK16, ALPK3, NRG1, MMS19, WAC, SHISA9, PKP2, SIAH3, TRAPPC9, WDR25, ACOT8, FBXL20, DCAF4, KRTAP5-7, CATSPERG, GOT2, ANKRD7, BCL2L10, TUBGCP5, ADARB1, M6PR, L1CAM, UBL4A, DBH, DCLRE1A, TPSB2, TP53RK, SOCS7, CYP1A1, PRUNE2, PNCK, TNFSF9, RBM12, PCDH20, ZNF512B, DNAJA4, OLFM1, MAP3K10, PIANP, CYP24A1, DRG1, FNDC3A, PGP, FAM222B, DEPDC5, PGAP3, ABCA3, UBE2L5, NPIPA9, STRN4, EPS8L1, KCNMB4, SLC35C1, WDR4, TTC39C, CACNA1A, LIG3, DGCR6, RHEBL1, SPIRE2, APAF1, CYTH2, COMMD3, SLC25A15, TMEM59L, CDK17, HPS4, WIF1, CTCF, CDT1, TOP1, TTC9, BTBD1, MAP1LC3A, CSNK1G2, SCARF2, BRINP1, PTPRR, GCHFR, ENO2, ATG13, ZNF597, LZTS3, RPH3A, PNPO, KCNJ11, RHOF, PDPK1, FAM156A, CTXN1, PPME1, NYNRIN, TOMM34, PHF24, YPEL1, SLC7A6, ERCC6, FAM90A1, OBI1, ACTR1A, SCN2B, NUMBL, CDYL2, CABP1, LYSMD4, EIF3A, PKNOX1, PLEKHA1, REM2, LOC102724594, PENK
Column: elife-70779-fig8-data2.xlsx-Raw_enrichment_results-Unnamed_180
Caption: of the adjusted p-value of each term. See also Figure 8—source data 1 and **Figure 8—source data 2**  Enrichment results of the genes in the consensus module (colored ‘turquoise’)

Genes (382): SOHLH1, PLD3, MRPS16, ELL, HSP90B1, WDR74, PTF1A, ZSCAN2, WBP11, CCNF, TUBB4B, CALR, MARK4, GLS2, BEGAIN, TMEM191B, TCF20, PDCD2L, CTSA, DPF1, CSTPP1, USP27X, NAT2, XK, BRAP, PSCA, NEUROD2, NUP93, CDKN2D, FOXRED1, NKRF, BCL7A, CARM1, THEM6, PIN1, ITFG2, MTRFR, NKX6-3, SLC12A5, SFXN2, CCNA1, NACC1, PPP1R37, GPR107, TM2D3, SUPT16H, GNAL, RAB12, SMARCD1, FBXO31, FBXO34, SLC68A1, PARG, PUS1, SCARB1, SLC38A1, SAMD10, TTLL12, ARG2, ATP9A, GRINA, TTC12, KLF5, MAGEC3, SQLE, AKAP8, RNPS1, DGKZ, TIAM1, TACC2, TCERG1L, SLC66A2, ZFP3, CCDC34, MUC6, SLC45A4, ABCC8, MAP1S, G6PD, HS3ST3B1, PCCA, EVPL, ATP6V1B2, ZNF521, WDR5, PHF20, EIF4ENIF1, UCHL3, HCN4, NUDT11, ZNF248, EGLN2, GPR68, EPOP, TUBB3, PTPN20, STIP1, PPP1R3E, ERCC6L2, GPRASP2, BPNT2, FKRP, RAB37, SMARCA1, B3GLCT, ZC2HC1A, GFRA1, AJM1, C12orf75, ZNF367, SCX, PGRMC1, PRRT2, PTRH2, MICAL2, TTC9C, MAPK3, POMT1, ZNF233, NDRG3, DGCR2, PCBP3, DACH1, PCDH19, TPBGL, EGR3, M6PR, NRG4, CENPN, UTP23, PGAP6, AKR1C1, PSD, CRY2, EFNB3, USP10, USP11, USP35, FAM24B, DTX1, MAGEL2, CRHR1, WDR37, PIGT, MED16, KIF21A, KCTD13, DNAJB5, ASAH2B, ME3, RTN1, REXO5, SIN3B, CCDC7, PLPPR2, CCSER2, GRIN2A, FAM209B, ADARB1, CARMIL2, PRPS2, TMEM8B, PKNOX1, NOVA1, FAM110A, ADAMTS10, ZNF223, PTPRR, AKAP6, P4HA3, SPC24, GDE1, DCAF4, RAI1, XKR7, ZG16B, PI4KA, PFKM, NPM3, TAOK3, LOC102724594, GRK5, ZNF610, CLTCL1, SLITRK5, WIPF2, LIG3, ZFYVE1, TMEM132A, GNB5, MMD, ZNF235, FBXW2, CACNB3, USP47, TK1, DUOX2, VPS13A, BAG5, ARPP19, SLX4, EXOC3L2, RAD51D, PDZD4, DUSP26, TP53AIP1, DDX55, SLC2A13, ZNF878, SLC7A8, PTPRT, NPTXR, RNF34, TUBG1, CBFA2T3, SH3GL2, EFNA2, PCDH20, CEND1, TRIM66, ZNF215, RHOF, KLHL26, C10orf95, SYS1, KL, NDFIP2, ATRNL1, DISP2, RAD51AP1, TVP23B, SHF, ACTR1A, MAPK6, KCND2, LRRC10B, ZNF263, PDXDC1, FGF22, TMTC1, TM9SF4, UBE2I, TRHDE, OCRL, SULF2, RFPL2, GGNBP2, GBA2, RAB15, GPI, RBM11, LRRC49, GGN, PPP1R12C, SEC16A, ZNF365, GID8, HDIP1, NDN, ZSWIM4, RPUSD4, PIWIL4, CRABP1, TEDC2, TUBA1B, FGF9, UBE2S, NLK, ZMYM3, EDN3, MAGED4B, TGFBR3L, CD276, TMEM121B, DNASE1L1, ANKS1B, MPZL3, TP53TG3D, MRTFB, UPK2, YPEL2, GSS, ELAVL3, GABARAPL1, MMP24OS, KIF23, KLHL1, TMEM178B, CPLX3, RHEBL1, PGS1, SLC39A6, CS, CBX5, TSPYL2, PRR36, PTMS, NLE1, GABBR2, VPS51, KBTBD6, SRXN1, CLSTN3, TMOD1, CRB3, PGBD4, SLC35A2, ZFAT, RASGRF1, ANKLE2, NEFH, DKC1, LRRC37B, SEMA6B, GOT1, TNFSF9, NTRK3, VPS18, U2AF1, SPAG4, CWF19L1, BTBD2, NOS2, SARM1, ATXN7L3, NFE2L1, ZNF749, YEATS4, PRMT5, KPNA3, NUDT15, ATP6AP2, BEAN1, VAT1, ACOT8, ZCCHC3, FLOT2, CHST15, HAPSTR1, DAAM1, NONO, LRP3, FBXL19, TRAF3, ADPRM, DDRGK1, DDX28, ANKRD2, TBC1D31, ZNF526, CMTM4, CACNG2, SUMO3, EDC4, TANGO6, CCDC87, KRTAP5-8, TESMIN, MINAR1, SYT15, RMC1, SLC25A16, TCF25, GNG13, USP31, ABCA3, SYNDIG1, CFAP410, SULT2B1, OPCML, MAP3K9, AMFR, ZNF562, NAA20, ZNF181, PPM1F, SDCBP, TEDC1, B9D1, PLPPR1, PRPH, MN1
Column: elife-70779-fig8-data2.xlsx-Raw_enrichment_results-Unnamed_181
Caption: of the adjusted p-value of each term. See also Figure 8—source data 1 and **Figure 8—source data 2**  Enrichment results of the genes in the consensus module (colored ‘turquoise’)

Genes (388): RASL10B, PUS7L, PACSIN2, POU6F1, ZNF25, RIOX1, AACS, AMN1, CX3CL1, CDC6, BCL7A, SCRT1, DNAJC24, CIC, RAPGEF1, RHOF, ANK1, CPAP, ADNP2, KIF3B, FXYD7, KCNB1, OAT, NRIP3, TEDC2, ZNF559-ZNF177, PRPH, PSTK, UQCC1, SUMO3, PALM3, ZW10, PPP1R13B, NOG, DGCR2, CHUK, SFXN2, TTC19, PPP1R3E, SNURF, CLTCL1, MANSC1, CYP2A7, CCNF, INPP5F, ZNF41, SLC2A14, WASHC2A, SPMIP5, PDXDC1, SLC25A15, KCNC1, LY6K, GSPT2, CUL2, PPP6R1, TMEM191B, FRY, MED31, COL5A1, AP2B1, PGAP4, THNSL1, ACOT4, ST8SIA1, TP53RK, KHDRBS3, NBEA, PIN1, ATRN, RHNO1, FOXRED2, SARM1, CARM1, FBXL15, PLXDC1, PISD, KNSTRN, MORN4, DZIP1, CASK, NETO2, NONO, GRIN2A, MOCOS, CHRNA3, CFAP119, TMEM8B, MMP24OS, NKPD1, PYGB, NSMAF, SLC25A22, CTSA, KIAA0513, RAD21, TRAP1, NCS1, HAS3, TIMP2, ELAC2, CBX6, PTPRR, PGAP3, NDN, DKK3, MPP1, EGR2, UBE2Z, PLK5, ZNF653, U2AF1, BCL2L10, IKBKG, HIPK4, POLR3B, TIRAP, ACTR6, OR13J1, FAM156A, EEF2K, ACP2, HUNK, SUDS3, IER2, AMBRA1, EPB41L1, AS3MT, RWDD2B, SRSF6, TIGD7, INSYN1, UNC5D, RBM23, SLC12A5, RUNDC3A, SPHK2, LENG9, UTP14A, RTL5, L3MBTL1, DSN1, CHRDL2, CSTF2T, EARS2, ANKRD29, TUB, ZNF367, AFG2B, THUMPD1, CD99L2, KCNIP2, DCAF4, ZNF235, CPNE7, KIFBP, DACH1, MROH1, KCTD1, SNRPN, NR4A3, CSTF1, NUDT21, LCN15, PDCD2L, NBR1, PVR, HABP4, NDUFA9, AMN, PFKP, PARD6A, ZNF280B, INSM1, GLRA2, TMEM97, IGHMBP2, SHFL, DCT, MEIS3, NLE1, CACNA1H, ATXN7L3B, PSD3, SRPRA, PRR36, EEF1A2, AP3D1, ARNT2, AP1B1, MARK4, PALM, PIGQ, TMEM65, PVALB, ARHGDIG, TMED3, EIF2S1, NIPSNAP1, PROSER3, MARCHF9, INCENP, REX1BD, WASHC5, GGN, SNAPC2, TUBG2, KBTBD7, SAMM50, TNFSF9, SPTBN2, HYOU1, ANO4, OCEL1, GALNT9, RHOBTB2, ING3, PTGES3, ACTR1A, L1CAM, CCDC184, ELAVL3, ECSIT, B3GNT4, LPCAT4, ATF7IP2, NRIP1, P3H3, TOM1L2, TLE4, TMEM255A, ZNF628, DDX28, RAB14, MAGED2, CDH24, NUDT10, PPP3CB, THAP10, ZNHIT2, UCHL3, CFAP410, SKA3, FKBP11, RHOT1, RSPO4, SEPTIN5, SLC68A1, RAE1, FLYWCH1, VPS26B, DET1, TIPE1, SACK1G, RALBP1, APPBP2, KCNK4, KRTAP5-9, RPRML, CHAC1, TIMM50, SLC38A6, CCDC157, STRN3, MAPK8, CA7, GALR2, MCOLN1, LZTS1, PHF20, TRHDE, TUBA1B, CMTM4, NALCN, ITFG1, KLHL1, AGK, GLT8D2, SPC24, FAM110B, ARCN1, NUAK1, FADS6, DOC2A, SEZ6, MIP, DDX54, CHORDC1, TBC1D24, RDH11, PLEKHA1, VCP, DHRS13, DPYSL4, CCDC88C, TMEM266, STMN2, SEPTIN6, PRDM10, LSM14B, PCBP3, SLC22A17, KCNT1, PDE1B, WIZ, MAPK8IP1, LYNX1, CDH22, SNCG, G6PD, LRRK2, DLEU7, SLC25A14, ZNF416, NSMF, BMAL1, SCRT2, TCEA2, ULK3, GPRASP3, RTN2, NARS2, RRN3, DNAAF9, NPTN, ACOT8, COL6A1, SLC35F4, HECTD4, FBXW5, LRRC49, MPHOSPH8, PDZD7, SYT15B, CDIPT, ZNF229, CDH13, MZT1, TRIB3, DHX40, SBNO1, MYO5A, CHD3, TOLLIP, DHRS11, YIPF2, ESRP2, FNDC3A, ALDH1A2, CHRM1, PIM2, TMEM35A, MC1R, DNMT3B, ZNF30, MAST3, JPH3, TNPO2, TSNARE1, SERPIND1, KCNMB4, SRP54, TSPAN7, PPP2R2D, STX1B, RRAGA, KCNH3, CRTC1, MPPE1, TMEM223, GFRA1, UNKL, RNF112, CD6, JKAMP, AKR1C2, RTL1, SESN3, ASB8, ABCA3, R3HDM4, RAD23A, ZNF592, PITPNM3, NCBP1, SLC30A4, KLHL35, LMO7
Column: elife-70779-fig8-data2.xlsx-Raw_enrichment_results-Unnamed_182
Caption: of the adjusted p-value of each term. See also Figure 8—source data 1 and **Figure 8—source data 2**  Enrichment results of the genes in the consensus module (colored ‘turquoise’)

Genes (378): VAPA, LRFN3, DUT, PIN1, GJD2, UBQLN2, PLA2G15, ZNF668, SLITRK5, CACNB1, SLC25A14, DUSP14, MZT1, ZNF233, CDC50B, BMAL1, CTXN2, SLC2A3, C17orf100, CALML3, NAPB, FKBP1A, WNT16, ELAVL1, SMARCA1, GNPTAB, TMPRSS6, ANO1, CAMSAP1, TINCR, RORA, TOP6BL, PRPF40B, DACH1, UPF3B, ABCB9, SNURF, KIRREL3, SEZ6, RNF20, HNRNPL, REXO1, OR2C1, PTRH2, HS3ST2, CATSPERZ, APLP2, MED31, SLC25A42, MISP, PCNT, POLR1G, PHKB, CHMP7, EPHB6, NEU3, PNMA1, OSBP2, CAMSAP3, KCTD2, KANSL2, UBFD1, COL6A1, PIK3R2, KLLN, FDX2, NF2, CLCN7, HK1, CCIN, MINAR1, TDRD9, MAN1B1, DGKZ, CANT1, SULF2, FHOD3, INTS6, KL, SERGEF, C10orf95, ESRP2, ADISSP, CHST15, ACACA, MTRF1, CAPN1, ALDH1A2, NKX1-2, RAB3D, FANCA, CA8, CA7, FAM24B, ZNF33A, RHBDL3, SPAG4, CHTF8, RPP25, MIS18A, CD276, GLA, OLFM1, TXNRD1, SCARB1, KCNAB3, LDAF1, RDH13, PPP1R1A, SS18L1, PITRM1, DLGAP4, MEX3B, TVP23A, KCNA5, DAB2IP, DCLK1, AARD, C2CD5, LMO7, FAM171A2, SNAP29, FOXRED1, SLC47A1, PEAK1, GSE1, CENPV, SNPH, RNF139, GNB3, CARMIL3, OSBPL8, SLC12A5, MAGED4B, STK32C, BRSK1, GFRA2, MESP1, GABRQ, GNB5, YIPF2, CDK8, UPK1A, ATP6V0C, TOM1, ADCY9, DUSP3, PTGIS, DGKE, CCDC32, USP25, PAFAH1B3, B3GNT4, GNAS, SCML2, ARVCF, SIX4, MPP1, DHRS11, PRDM4, FBXL19, ZNF653, RTN3, CDT1, LPL, IKBKG, EID2B, ACTR1A, TLCD3B, ZNF441, B9D2, BTBD10, GIT1, GNAZ, KCNB1, BORCS5, TSC22D3, ARF3, SLC9A7, B9D1, CNTN1, TRIB1, TPSB2, HABP4, ARMH3, TMEM132C, KATNB1, CWF19L1, DNM1L, CSTF2T, BRF2, PRPH, ADGRB1, COX10, KCTD13, RITA1, FGF9, GNB1L, MMP24, OPA3, CCDC183, TTC39C, HSP90AA1, CHP1, OTUD5, AP4S1, GPR158, FUT1, KISS1R, FAABTP, PGAP6, PARVB, STOML1, EDC4, RIMS4, SPTBN4, PRKACA, ABTB3, MAP1LC3A, SCX, KRT222, BCAS3, TCP11L1, GABRB3, POLE, ABCC1, TRAPPC9, CAMK2G, OR13J1, GGNBP2, CCNY, TMEM117, SPATS2, CACNA1A, ALPK3, CSNK2A1, GLB1L3, PDXK, ZSWIM4, DPYSL4, CCNF, RASGRF1, CTXN1, PNPLA7, TMEM121B, GDI1, JSRP1, CDH2, PANX1, PRR36, LOC102724594, ZNF181, TMOD1, ATRN, BABAM1, KLF5, XKR7, FTCD, CCT8, LY6E, TIMM29, RNF157, MAP6, NXPH3, TRIP11, SETX, CCR10, ZIK1, STMN3, DDX55, PITPNM2, CTSA, KCTD17, NANS, EPB41L1, CELF1, CNNM2, IPO7, SLC7A8, UNC13B, DPAGT1, VWCE, SFXN3, PSMD3, TTLL1, SNN, ARHGAP36, GLS2, THAP10, MAST1, CBX7, SHFL, CIT, WDR74, AP3M2, NHSL2, TOMM40, DBNDD1, SYN1, ACTN1, TBC1D24, ATG13, AP1G2, FIGNL2, HSPA12A, INTS5, BRCC3, TRPC6, TENM4, RRAD, UBXN2B, TBKBP1, DGCR2, DNMT3B, FXYD7, CDH22, TMEM59L, PRIM1, RIC3, VSTM2L, OGFOD1, RLIM, HEY1, ARG2, SLC8A2, NECAB2, FRMD3, ARMH4, CCDC184, ATOH7, PI4K2A, CYP27B1, STX17, C11orf71, PDE2A, AP2A2, RAB22A, EFNB2, CCDC106, MAPK8, SNAPC2, TRMT61A, TACC2, SLC39A4, HMCN2, PKMYT1, VMA12, ZNF180, DDX6, GID4, AS3MT, EXOC3L2, CDH24, SUMO3, DKK1, RAB40C, INSM2, ZFYVE1, PSPC1, TSPAN9, N4BP1, CABP7, SEH1L, HS6ST3, BRSK2, SLC35E1, MLLT3, C2CD4C, TSPYL2, THEM6, ERCC6, DTX1, NUDT11, TOX2, SLX9, NR2E3, SPMIP5, KPNA3
Column: elife-70779-fig8-data2.xlsx-Raw_enrichment_results-Unnamed_183
Caption: of the adjusted p-value of each term. See also Figure 8—source data 1 and **Figure 8—source data 2**  Enrichment results of the genes in the consensus module (colored ‘turquoise’)

Genes (386): CARM1, FOXJ2, ZNF410, SARM1, PARPBP, RASD2, WASF3, CYB561, RTL6, SDCBP, ZNF562, MSL1, NOPCHAP1, DGKH, NTRK3, CALR, CTXN1, DGCR2, NAB2, ZNF521, SYT1, PLPPR2, LMO7, CHRM1, GABRG3, PRSS8, PGAP3, SAFB, ATP6V0C, CCDC157, PARP6, KLHL26, TEDC2, VPS33A, DOC2B, SLC12A1, ARHGEF17, LY6H, SOHLH2, FTCD, MARK4, MESP2, EIF4ENIF1, WSCD2, PRDM4, TTI1, LMO1, UPK2, PTMS, MBNL2, NUMBL, GGT7, ZMYND19, EXT1, SHANK2, UTP14A, ZFYVE27, INA, GRIN3A, RRAD, EEF2K, GDAP1L1, GPR83, ZFY, MYO5A, PGAM5, SP6, NDRG3, GALNT16, BTBD10, CORO6, PLA2G15, SYNDIG1L, NRIP1, ZNF229, ASH2L, SLC25A16, CACNB3, ACVR1B, NCAM2, AKR1E2, KCNH3, TPBGL, TRPV6, MAB21L1, PRR36, MAGED4B, PPHLN1, NPIPA7, SYNGR1, SLC68A1, NCBP1, SNAPC2, FAM241B, NOMO3, MIEF1, ANKRD16, TMEM250, ARMC7, SLC22A17, MPP3, ADAMTS10, DMKN, YWHAB, MRM1, ICAM5, MTHFD1, CDK16, PARP11, SIRPA, RNMT, NRG4, P2RX6, C2CD2L, STX1B, CBLN1, EDN3, ARMCX1, PTGES3, ATP6V1B2, SSTR3, MOAP1, ACOT4, MAGEE1, SYT12, ARK2C, SOCS7, TRPM2, SMPD3, DLEU7, ZSWIM4, DOC2A, RNF113A, SQLE, SLC38A8, HAP1, AP3M1, RALGAPA1, MEIS2, CSTF3, MAPK3, PLPPR3, AKAP10, ANKRD26, AJM1, ZNF69, TSC1, AFG3L2, DNAJA4, CKAP5, ADNP, SCYL1, DDX28, UNC119, ANKRD42, BORCS8, YBX2, NALF1, DLGAP4, TULP2, TBC1D16, ECSIT, QPCTL, SENP8, STARD5, SYNDIG1, AKAP1, TANGO2, SLX9, NAPA, ADARB1, PDPK1, VWA8, ZG16B, ZNF33B, LHX6, BABAM1, CALCA, RTL10, PTGIS, OGDHL, BCR, UBE2D1, GRIN1, SRP54, KLF5, ZNF597, SBNO1, LINGO3, NT5DC3, CYRIB, PRPSAP1, PSMC4, RNF215, C16orf95, ZNF248, MAPK8IP3, TP53AIP1, DNAJC5, TP53RK, C10orf88, B3GAT1, DCAF11, ATP1A3, TESK1, ELFN2, ISLR2, ABRAXAS2, EIF4G2, KBTBD4, RPUSD2, ASPG, SFXN2, PDE4C, NECAB3, KIFC2, FLCN, ADAMTS8, VAPB, BICDL1, TRHDE, NELL2, GNE, WNT10B, SCRT1, KANSL2, CDKL5, ADGRL1, TIMM29, PLEKHA1, UTP4, PNMA3, CBX8, ZC3H7A, IL17RA, CNTNAP1, UBQLN1, KLHL9, SHFL, GABRA5, FAM3C, PPP1R12C, LBHD1, CHP2, CLPTM1, HERC1, SHC2, APPBP2, B4GALT5, PLBD2, TPM1, BCAT1, GABRB3, UBE2I, LDHC, KCNB1, ABHD8, ZNF286A, MMP15, SEPTIN5, IMPA1, KLF16, CNNM2, TADA2A, ZFTA, XPO7, TOMM40, PDZD8, C17orf100, CADM1, MUC6, TIRAP, KIF3B, COPS2, ATP7B, RMI2, DRG2, ESRRA, RORA, OXGR1, ALOX12B, LYNX1, ARC, ELK1, ARL2BP, HPRT1, CORO2A, ACTN1, STK26, STK32C, USP11, DCT, PDYN, SMARCA4, SPAG4, USP22, INVS, SKA3, DUSP14, METTL1, JPH4, ENTPD4, CPEB1, CHODL, CES3, DBNDD1, PDGFD, SCRT2, SOHLH1, DDX54, LIN7A, ATP8A2, CDC25B, PPP1R3E, MEIOC, TFE3, STOML1, ADISSP, SPIDR, MYCBP2, HSPA12A, ZSCAN5B, HTR2C, LRRC10B, N4BP1, IL11, DGAT2, KAZALD1, SPATS2, BAG5, MZT1, FOSB, STAMBPL1, PWWP2B, TIMM50, RTF1, FHOD3, AMN, CORO7, SPIRE2, PCNT, ZNF814, POLR2E, HPS6, RAB40C, ALKBH6, DUSP8, YARS2, ENO2, GLT1D1, CLDN6, CREBL2, WDR24, GIT1, PRR19, B4GALT6, ATG13, CLVS1, PITPNM2, TMED3, FAM117A, DACT1, MAGED2, ZNF30, DKK1, HIF1AN, BRI3BP, CDC50B, LRFN3, ASS1, ZXDB, HRH3, OAT, MCAT, PRKACA, C17orf75, PABPC1L2B, FAM156A, UBL4A, DCTN5, FAIM2, URB1, TMOD1, TSNARE1, CBFA2T3, ESYT1
Column: elife-70779-fig8-data2.xlsx-Raw_enrichment_results-Unnamed_184
Caption: of the adjusted p-value of each term. See also Figure 8—source data 1 and **Figure 8—source data 2**  Enrichment results of the genes in the consensus module (colored ‘turquoise’)

Genes (376): LTK, FAM156A, CYP1A1, TRMT61A, APP, DENR, NEFM, UBE2L3, CARMIL3, ASAP1, PWWP2B, ARPP19, KLHL13, MEX3B, ALG11, ZFAND1, VAMP2, PANK2, LZTS1, AZU1, TSPYL2, INSM2, KAT7, TMEM266, SOCS7, RBM12, CACNA1I, PORCN, IFIT1, CEP76, GAREM1, TMEM121B, SULF2, PALM3, ZNF667, LETMD1, SPINDOC, INA, GRK2, NACC1, GTPBP3, MASTL, KRTAP5-9, SSBP4, LTBP2, MGAT3, CALML3, STAR, TRIM66, CDKN2A, TTLL12, RMI1, LRRN4CL, NAALAD2, HPRT1, CX3CL1, SLC22A17, LIG4, ADAD2, ZNF503, LMO7, NSMAF, INSC, COPB1, ESRP2, TOM1L2, CORO6, SPTY2D1, RTL8B, ADARB1, TOMM34, IPO4, ZNF41, FAM110A, SLC35D4, BLCAP, WASHC5, NPM2, ADAMTS10, DGKH, OBI1, POLR1G, OPCML, CRABP1, SLC38A1, RNASEH2B, SART3, HCN2, TGFBR3L, TSLIG3B, VPREB3, ARMCX3, NEURL4, ATRX, CDH3, PRIM1, HYOU1, ZNF48, ISLR2, USP25, ARK2N, SCARB1, CDKN1B, ELFN2, MEIOB, UNC119, GVQW3, IQSEC3, ZNF382, ICAM5, OTUD7A, ZNF441, SELENOV, DTWD1, PDE4A, NR4A1, PNMA6A, CSNK1G2, AMER1, GID8, GID4, SGSH, SLC27A2, PCBP3, ELAVL3, GPR12, PRSS36, TAF4B, DUSP14, ZSWIM9, GNB3, FITM2, TBC1D24, SMC2, FAM131B, KCNH3, CPNE7, ZSCAN1, PRICKLE1, USP22, CA12, SLC6A4, DAAM1, HSD11B1L, RAP2A, SLC39A4, PRR14L, OTOGL, RBFOX2, PPP1R37, NOS2, TMED6, NPIPA9, POLR3E, FBXO3, NFE2L1, PARG, PDZD8, AACS, MPP2, AKAP8, HINFP, SLC9A5, PIF1, SNX32, SAMD12, PRPF40B, FBXL16, ADAM11, PDCD11, LIAT1, CACNB3, GABBR2, FEN1, FAM168A, FAM222B, NANS, FOXH1, KLHL10, GSPT1, BTRC, ZNF546, RAPGEFL1, SPRING1, SLC25A15, KCNT1, C12orf75, KCNG1, FXYD7, AKAP5, FLYWCH1, STK35, IFT38, SLC2A6, PKP2, CDK8, UBE2S, PPRC1, ADGRL1, FAM24B, AP1G2, SLC35E4, MYO15A, GALNT18, DZIP1, GABRA5, DMWD, TUBB3, ST8SIA5, SNN, CDIP1, AS3MT, UCHL3, PSCA, ZPR1, HOMER3, PYCR3, LY6E, SLC25A14, EGLN2, CEP170B, CACNA1B, DDN, CDC25B, TOLLIP, IL17RA, FAM90A1, JMJD6, NRXN2, PSMD3, FAM161B, NCBP1, SSTR1, PRKCB, SYNJ1, OPA3, HEATR3, RTN3, KBTBD3, CCDC120, ASIC2, C1QTNF4, CCND2, OSBPL8, ANKRD52, DSN1, KREMEN2, ZFP90, ACTR5, PTGIS, RCCD1, RTN4R, ZNF668, POLR1E, CHST15, GRIK5, USP11, TFAM, COL13A1, PROSER3, HERC1, MBNL2, FBXO31, PIP4K2B, ASPG, TMPRSS9, ZNF180, PNMA1, C1GALT1C1, SEC16A, TCEA2, SHFL, FBXW5, KRAS, TMEFF1, SULT1A2, CLPTM1, GGH, MMP24, ELAVL1, MCM4, ADGRB1, CSNK2A2, NCAN, ZNF875, ENTREP2, FEZF1, SLC39A9, FBH1, SMARCA4, CACUL1, DDX21, SLC8A3, TMEM132D, LIN7B, UBR7, ZWINT, ACACA, ADNP, ATP23, ZNF25, SERP2, TCP10L, PABPC1L2A, RBP5, TRO, CELF6, CA9, PRDM12, PDZD7, DRG1, PIWIL4, MEGF8, BAIAP3, CTSD, TUBA8, PDHA1, FGF9, BCAS3, MINAR1, GCAT, BICDL2, NKX1-2, GCHFR, R3HDM2, KIRREL3, RND1, C20orf203, JPT1, YIPF2, RNF208, RBM18, MMP21, BMS1, SFRP5, ANKLE2, MTHFD1, ARVCF, AP3B2, SEPTIN5, KLHL35, MAP1LC3A, RHBDL1, NDRG3, ABHD8, SBNO1, NUP50, LSM14B, GNB1L, WSCD2, DET1, WASHC2A, HSP90B1, G6PD, ZNF317, RAB35, MYCBP2, DLG4, PDPK1, ZNF563, ARHGAP32, CBARP, CBLN1, CCNA1, ACE, RITA1, SFXN2, PPP6R1, BECN1, PPFIA2, TRIM37, ACP2, CSTPP1, INPP5A, RAB3D, ENTPD6
Column: elife-70779-fig8-data2.xlsx-Raw_enrichment_results-Unnamed_185
Caption: of the adjusted p-value of each term. See also Figure 8—source data 1 and **Figure 8—source data 2**  Enrichment results of the genes in the consensus module (colored ‘turquoise’)

Genes (378): INPP5A, CORO1C, NDFIP2, TRIM72, DCAF11, OBI1, RNF26, KCNH6, CHIC1, SFXN3, CPAP, ZNF780A, NPHS1, SMIM17, TMEM143, LOC102724594, ZNF69, ANKRD16, SLC16A7, CHRNA3, SLC26A11, ADAMTS5, IER2, SLC2A11, LY6K, NANS, RAB6A, RTN1, ABCB9, CYP1A1, ACLY, MTRF1, GCAT, SUGP2, TTPAL, ZFTA, HS6ST3, SAMM50, RET, RC3H2, MMP24, MYZAP, HUNK, CAPN5, PRPF40B, KCTD1, GABARAPL1, CNNM2, IPO5, MARK2, FAM234B, ELL, NF1, SYNGR3, USP12, IFNAR1, SIRT4, NRIP3, ZNF562, WASF3, AASDHPPT, RNF24, FAM222B, CHORDC1, NDRG4, TUBA8, EFL1, KRT86, FGF8, JPH3, GNB1L, FGF17, ARIH1, ACBD4, TTI1, NIPSNAP3B, SYNJ1, MAL2, TOX3, ITGA3, TOP1, CPNE6, RTN4RL2, RHEBL1, CA8, SMG8, DRG2, TRIB1, MOCS3, TM6SF2, ZNF106, DIPK1B, CNFN, ZNF653, PNMA8C, MAP6, SCARF2, NOP56, KCTD4, TUBB8, MPZL3, CS, CADPS2, PLBD2, GOLGA7B, TUSC1, PDCD11, ACP2, LIN7A, DYM, RND1, PPP1R16A, PHYHIPL, PANK2, DDA1, BHLHE22, DNMT3B, ATP9A, NOLC1, IKBKG, NLK, EIF4ENIF1, DSN1, DEPDC5, SLC2A13, COQ6, DEDD2, BAG5, VPS26B, INHBE, NKX1-2, TMEM121B, TM7SF3, TAC3, SMIM10L2A, CALHM1, CACUL1, NKPD1, PHLDA2, ZNF569, KIFC2, DUSP14, TIMM29, ZC4H2, DMKN, PLA2G15, SYT1, CYP2A6, KCNG1, ADGRA1, TMEM132B, MAGIX, GGT7, C11orf58, ASAH2B, SACK1G, CORO2A, TANGO2, UNC13A, TMEM179, NUAK1, ZBTB25, MIEF1, WIPF2, TMEM74B, AP3D1, SPATA2L, ELK1, TNK1, EPN1, PPFIA3, FBXL19, MAGED2, NEFL, CYSRT1, MGRN1, CPLX3, GGA3, TERF2, FOXRED2, LDAF1, FAIM2, VPS33B, WDR24, MEAK7, MTFMT, DGCR2, GBA2, EFR3A, RALGAPA1, GID4, GEMIN4, VPS53, PLPPR2, LIN52, ANKRD13D, PSTK, FBXO10, ARMCX2, IRF2BPL, FERRY3, CAPRIN1, CDH3, WASHC2A, NSMCE3, RIMBP2, TNPO2, CELF1, DHPS, AIFM2, RAB15, PCBP3, ITIH2, TCAF1, SS18L1, PPM1F, AHNAK2, SNX16, NPM2, UNKL, CNTN5, ATP6V0D1, INCENP, MAGEH1, TXNDC11, FDX2, POLRMT, RNF121, SH3KBP1, EIF3C, YIPF2, KCNB1, ZNF41, TSPAN19, UNC79, SCEL, CNMD, ERC1, NOP9, KLHL22, OSBP2, CFAP119, KCNJ12, RMC1, ZNF556, PGK1, WIZ, MAN1B1, ARC, CHRNA7, CLSTN3, GNG13, INTS6, POU6F1, RHOV, NPIPA9, UROS, GEMIN7, MAST1, FKBP11, GRK5, DCAF12L2, DYRK1B, ALG12, ZNF623, KIFBP, MESP1, ABRAXAS2, YBX2, LRRC36, ELAVL1, RASGRP1, USP5, KCNQ2, RANGRF, ARHGAP36, CACNG3, NR4A3, AKAP11, AMIGO2, BRSK2, BRI3BP, SLC39A6, C11orf68, BAG4, GABPB1, RASGRP2, COL6A1, ZGLP1, IGSF22, HRK, DPAGT1, LASP1, CDR2, ARK2C, SYS1, KCNMA1, KREMEN2, SOCS7, ADSL, H4C16, FLOT2, FIBCD1, TOMM40, ZNF875, DOK4, LMO7, PTGIS, PNCK, ZNF213, ATP6V0C, PLEKHD1, ANGPTL6, ZNF559-ZNF177, SNTG1, PKMYT1, WDR44, UQCC1, EBP, PRDM10, SRC, UBE2D1, PYGB, AKAP8, SART3, PLPPR1, ZSCAN18, JPH4, CHODL, LY6H, QPCTL, SCARB1, PHF20, FLYWCH1, TP53AIP1, PIP4K2B, BCAS4, LONP1, RNMT, PRKACA, IRS2, AGTPBP1, TANGO6, ADAMTSL2, G6PC3, SHISA9, SLX4, MED6, USP47, RAP2A, METTL2A, PANK1, ZNF33A, BSCL2, PWWP3A, TK1, RAB18, TMEM132E, DDX55, CSNK1G1, TMEM117, EIF3L, SEC23A, R3HDM4, PTGES3L, PEAK1, HOMER2, UBE2Z, CALCA, CAMSAP1, KBTBD6, RTL10, GPR173, ARNT2, GLT8D2, MPHOSPH8, RTL8C, ZNF628
Column: elife-70779-fig8-data2.xlsx-Raw_enrichment_results-Unnamed_186
Caption: of the adjusted p-value of each term. See also Figure 8—source data 1 and **Figure 8—source data 2**  Enrichment results of the genes in the consensus module (colored ‘turquoise’)

Paper: PMC9005191 (part 21 of 167)
